Gene lists read by software from the paper's tables and supplementary files (Rummagene). Names were converted to human gene symbols, whatever the organism studied; row order is not kept.

Genes (9): CCDC82 PTBP2 SOBP HLA-DQB1 TBX18 SUCLG2 WWP2 MAT2B TLE4
Column: v1.xml-Table_2-Nearest_gene; v1.xml-Table_4-Nearestgene

Genes (9): IL13 ACKR1 HLA-G RAD50 HLA-DQA2 HLA-DRB1 STAT6 HLA-A FCER1A
Column: v1.xml-Table_5-Gene

Paper: PMC3596497
